Paper: PMC8013846
Gene lists read by software from the paper's tables and supplementary files (Rummagene). Names were converted to human gene symbols, whatever the organism studied; row order is not kept.

Column: IJFE-9999-0.nxml--Variable
Genes (5): SFXN1 SLC25A19 NR3C2 KCNJ4 INSR
